Paper: PMC12043041
Source: Rummagene, which extracts columns of genes from supplementary tables. Genes are given as human symbols even where the study used another organism, and not in the table's order.

Column: JGC4-34-0.nxml--Genes
Genes (8): GAA HBB GBA1 CFTR ASPA MUTYH BTD ATP7B
